Source: Rummagene, which extracts columns of genes from supplementary tables. Genes are given as human symbols even where the study used another organism, and not in the table's order.

Genes (5): CARD8, TNFRSF21, GSDMD, GSDME, FOXO3
Column: 12943_2024_Article_1977.nxml-Table_5-Target

Genes (12): CDKN2A, MTF1, GLS, DLAT, LIAS, PDHA1, ATP7B, SLC31A1, LIPT1, FDX1, PDHB, DLD
Column: 12943_2024_1977_MOESM1_ESM.xlsx-Fig_6A_COAD_input_data-Unnamed_0; 12943_2024_1977_MOESM1_ESM.xlsx-Fig_6B_LIHC_input_data-Unnamed_0

Paper: PMC10993426
